Paper: PMC8439024 (part 3 of 4)
Source: Rummagene, which extracts columns of genes from supplementary tables. Genes are given as human symbols even where the study used another organism, and not in the table's order.

Column: 12863_2021_992_MOESM3_ESM.xlsx-Additional_file_3_BEC_DE-Unnamed_8
Genes (2238): EIF2AK3, PDXP, BMP2K, STK38L, AAR2, KLHL20, PITRM1, EIF4E2, COL4A1, BIRC5, HIBCH, FSCN1, SAMD9L, NRG1, ZC3H8, BRAP, FDXR, COL5A1, CORO1C, RAPH1, NOL3, SLC25A10, FGFR1, SPRYD3, KRT19, ERV3-1, ATXN1L, GLIS3, PLD1, ARMCX1, PRICKLE3, NPC2, CCDC28B, STX3, SEC61G, DPH7, HNRNPH3, ZSWIM7, URM1, MBOAT2, B3GALT6, MGA, NDUFS4, LIPA, DIAPH3, CD59, VKORC1, SOCS1, EIF2AK2, LHPP, NCLN, ITGA1, SPC24, USP28, SPCS1, DTNA, PIR, PLEKHO1, CDCA8, TIE1, CAPRIN2, NTPCR, LYL1, PGAM5, PHF11, CHD3, PDGFB, FBLIM1, ZNF205, NLGN4Y, SLC35D2, UBE2Z, TOR4A, MELTF, MRPL41, H3-3A, ZNF621, SPHK1, MECOM, RICTOR, GMFG, LOX, TIFA, PIN4, CCNA1, RNF31, DOK1, PCSK7, GJA1, HNRNPH2, FAM3C, USF1, ZHX3, ZNF140, ZNF844, ZNF786, DUSP6, P4HA1, RNF166, GOLGA3, H2AC13, RIPK2, CCL2, FGD5, SOX7, SLFN12, DKK1, BNIP3L, DOCK1, SQOR, CLMB, CSNK1G1, NCOA6, LMBRD1, GAB2, PIK3R1, LRRC8C, PTPN23, IFI30, DNAJA1, KIAA1549L, TAX1BP3, RGS4, NUS1, PDCD2, KLF13, MORF4L1, TIMM9, TUFT1, TNFAIP8, VWF, RNGTT, RAPGEF1, ZNF598, IST1, ZNF529, UBE2L6, MCM2, PARP14, AARS1, SNAPC3, DHFR, HLTF, JADE3, EVC, ERBB2, DCAF6, H1-5, TIMM17B, HSPA8, SNRPA1, KCTD7, FSD1, H4C3, ALDH18A1, HPS1, FOXO1, NFKB1, RAB3B, HEY1, CDKN3, ATP2B4, PRRG1, SELENOW, VAT1, PRELID3A, H4C11, OPTN, RCAN1, RPL24, TRIM39, NAV1, BIRC2, KDELR1, RIPOR1, H3C12, ACVRL1, SLC8B1, DCTN3, PLOD1, DDX10, SPRED2, FAM174A, P3H3, TIMM44, GTF2H5, SPATA18, ACTB, ZBTB24, SRPRB, LRP6, HSPB8, PEX19, SLC30A1, ZSWIM8, SMYD3, PTPDC1, TMEM268, UBXN6, LSM7, PARP10, TASOR, PLAT, RHBDF1, SAMHD1, ZWINT, PKD2, APPL2, RAC2, ALKBH3, KDM6B, CAB39L, ANP32E, TCEAL8, SPEN, EEF1A2, MIDN, MAPRE3, TAF8, CDK13, HSP90AA1, GLG1, DPYSL2, CTSO, MOCS1, QPCT, RAF1, VPS29, FAM229B, UAP1L1, FMR1, TBL2, TNC, COMMD1, UPF3B, SH3RF1, SNRK, MED26, NPC1, TRIM26, ZNF740, CCNDBP1, EVA1C, MCMBP, ZSCAN18, SCN9A, RRM2B, FTH1, SDC2, BMP1, MOV10, AOPEP, MELK, WASHC2C, UBA5, NFKBIB, CYTL1, TGIF2-RAB5IF, RFC3, ARPIN-AP3S2, SIRT7, TTC3, IL32, SNAPC1, RC3H2, AP1S1, CD2AP, NTN4, CARD16, FAM171B, MYO9B, WNK4, CSF1, CSGALNACT2, SEC14L1, ATF4, GYS1, NBN, MRI1, ZDHHC16, MAPK12, YIF1B, FAM24B, ANKRD13A, HIP1, GASK1B, DDB2, GLUL, FITM2, DDX42, RNF2, EDIL3, DLG1, BRPF3, HIF1AN, SYNPO, IRF9, LRRC70, ADD3, MARCHF3, STEAP1B, FAM111A, LGALS8, ADGRG1, GMPR, NUAK2, CKB, SLC66A1, TNFSF4, FRMD4B, IFI27L1, IQCN, RTL8B, TSLIG3A, JADE2, INSIG2, TFPI, RAB30, VPS26A, HYLS1, TLNRD1, VEGFC, BCHE, CISD1, SLC7A5, DDIT3, ARLN, LDOC1, P4HA2, RRAGC, CENPF, SH3PXD2A, MICB, ACAD8, LACC1, CCNB2, ECPAS, MAP4K2, GBP3, ZNF414, CMTM3, H2BC4, SPSB3, NTAN1, NFIB, AAMP, PLSCR1, ENC1, RMND5A, RANBP3, ABI3, KRCC1, FOXN3, SLC1A1, CDK6, FOXL1, MAP2, SP140L, PLCB3, APLF, FABP4, ENO2, ARHGAP17, OAF, BNIP3, KRT18, BCOR, CSNK2A2, RAB9A, MTNAP1, XIAP, TIMP1, P2RX4, COXFA4, GATA2, LNX2, MIIP, MRC2, SIDT2, TXLNG, GTPBP2, CENPK, PGD, P3H4, NT5DC1, KANK2, MRAS, TNFRSF14, HAUS2, MBIP, DTX3L, CASKIN2, NT5C3A, APBA3, SERPINH1, MMP14, SKA2, TAPBP, KLF4, ERLEC1, BTG1, CNP, OTUD4, ATF7IP, MFNG, PRKAR2B, NCOA7, ANKRD23, RXRA, ADAMTS1, LRIF1, ABHD12, ANKRD52, BCAS4, METTL8, EIF4EBP2, ENO1, CEP78, RUFY1, WDR11, SASH1, NOTCH2, KCTD20, NR2C2, MAD2L1, ADPGK, BMAL2, FBXO7, HYPK, SLC16A3, SEPTIN9, INPP1, ARHGEF17, ATF6B, MAPK11, ZNF354A, ILRUN, NFIL3, TOP6BL, BTG3, OTUB1, NUB1, MCAM, TXNRD1, CYB561D2, IFITM2, HSD17B12, RARA, GUCD1, H2BC15, FSTL3, PTPN2, RPP25, RRAGA, SLC7A11, AGPAT1, ZFP90, ARPIN, MOSPD3, ITM2C, MPZL2, TRAF4, H2AC11, DVL2, LMBR1L, PDLIM3, MAP1A, FKBP10, B2M, TNFRSF21, LIMS2, TPM1, NFKBIZ, RPS29, ENDOD1, ERLIN2, DOCK6, SERAC1, ARID5A, KBTBD2, SMOX, CDK1, SIAH1, TMEM69, TOB2, SH2D3C, PSMB10, FOXC2, ATP5MC3, FKBP5, MYO5A, USP36, SGPP1, SLC35F6, DENND2B, TNFSF18, GEMIN5, SULF2, PNPLA4, STARD10, FAT1, ASL, CEP95, PPT2, ESAM, ZSWIM4, NECTIN3, FBXL6, LXN, TLE1, CHAC2, TRAF3, ENG, TPBG, SLC35B2, SENP5, H1-0, UBALD2, GOLIM4, FLCN, GNG10, RER1, PTTG1, ARMCX4, TMED7-TICAM2, NSMAF, EFNB1, SEPTIN11, ATG2A, GPI, LIMD2, ARID5B, TXNDC15, ANAPC11, PDK1, SQSTM1, HECA, XPO5, MYO6, ZNF770, PRXL2B, CDK17, ORC6, NT5DC2, OSMR, INCENP, NAP1L5, TNPO1, CCDC9B, THAP4, PLIN3, MAP4K3, RASAL2, LAP3, CITED4, FUT8, DDX59, PRKAB1, ING1, GET4, TM6SF1, RAP2A, ZNF622, TRAF6, NREP, KDELR3, MCM5, FN1, ARMC7, XYLT2, PINK1, PRMT5, REV1, CALD1, PRAF2, RPS6KA3, ZNF664, KLHL21, ISOC1, SNRNP25, TUSC3, DDI2, FOXC1, PDGFA, OGFRL1, DNAJA4, NFATC1, ANXA11, FILIP1L, DOCK4, FTO, TUBA1A, STIMATE-MUSTN1, EID1, PMP22, PRKCE, ARMC9, AHR, TJAP1, SYNGR2, FNBP4, ISYNA1, CALU, CXCL12, STIMATE, ADORA2B, RNASE1, PTPRH, ID3, TEAD1, PLCL2, TRAF3IP2, MYBL2, SFXN3, PLA2G4A, LIF, MED17, THUMPD1, PSMB8, FAM107B, DPM3, STX17, PMM1, BAHD1, PTCHD4, PER1, SEMA6B, CCDC93, TBP, C1orf159, QPCTL, MTCP1, ATP8B1, HYI, NSG1, IGFBP6, SREBF1, HOXD8, CTPS2, RNASE4, PALB2, PARVA, EVI5L, ARRB1, PLPP3, SLC30A5, UBE2J2, NCOR2, SLC5A6, PABIR2, TCF19, C8orf88, LACTB2, SLC2A1, NCAPD3, ZC3H10, HNRNPA3, ABRACL, PGAP4, PPP1R13B, PEAR1, TUBA1C, TMTC3, RHOF, DENND4A, PPM1K, APOOL, RABGEF1, MTCL2, HJURP, SSR2, TSLIG3C, BCLAF3, PIM3, ULK3, CRELD2, ZBTB20, P3H2, CLDN1, CAP1, ZNF320, MAN2A2, TGFB1, PSMD12, EFEMP2, TRIB1, CEP55, YPEL2, E2F7, ZFYVE1, RAB31, PKM, IDH2, HOXD3, PGK1, LAPTM4A, EPB41L5, TDRD7, B4GALT7, DYRK3, TAF13, STAT5B, DOCK9, HSPG2, EPM2AIP1, CNOT10, SECISBP2, SERPINB9, ECSCR, RAB1A, CDC50A, KANSL1, USP19, RTL6, SWT1, GAN, MTHFD2L, EIF4A2, SMUG1, RFNG, GPX4, ZNF628, METTL25B, CDCA7L, TAP1, UBL5, KIRREL1, MPC2, STK32B, EPB41L3, DHCR24, FKBP11, PHYKPL, IGFBP4, SNX21, ZNF592, GCNT1, MAGED1, TNFRSF10C, NFYB, VPS25, PPP1R3C, CHIC2, REPIN1, HIF1A, CNTNAP1, COX7A1, PDP1, CMC4, KDELR2, ZC3H12C, GGT5, SUPV3L1, RBBP6, CDC42EP2, GCFC2, ANXA6, IFFO1, FAM162A, GLO1, IER3, KPNA5, TBX18, PDE2A, SP110, GOT1, TAGLN, SYT1, IKBIP, TIMM10, SSX2IP, IL4I1, ETFB, IL6, UGCG, GNPDA1, LY6E, TANGO6, TMEM44, INO80B, ZNF773, CLEC2B, H2BC18, JKAMP, WDR75, ADNP2, ITGB3, KIF23, SCRIB, ANKRD46, WDR54, SYVN1, FRMD6, CEP57, H3C15, SLC38A1, TNS1, KANK1, LNPK, MAP1LC3B, PABPC1, BTD, NDUFB6, MGAT5, SPSB1, GORAB, AFDN, SLC6A15, TCTA, FKBP14, UBE2B, COL6A2, TCIRG1, SYDE1, PRC1, PGM2, CTSD, ATP13A2, SHFL, TPRN, SLC50A1, TBC1D19, MINK1, TICAM1, CHKA, TBX1, PRKD2, NIPSNAP1, ZNF587B, FKBP7, LAPTM4B, CRYZ, ADO, GSDMD, ULBP1, LGALS3BP, LYSMD2, CFLAR, CAT, RRBP1, BPNT2, TTC19, TRIQK, PLAAT3, C21orf91, C17orf67, SCARB1, TSPYL4, CXCL8, CHCHD6, OPA3, MMRN2, CCBE1, VEZF1, ELF1, ZNF696, ARL10, PCK2, CDC42EP4, TGIF2, CBL, GIT1, CYB5R3, CBFA2T2, POLR1B, PIGF, TREX1, IFRD1, C1orf198, DHCR7, NOTCH4, CCDC80, CYLD, SLC31A2, AURKA, MIMS1, HHEX, SLC7A2, EMILIN2, MGP, TECR, ZFHX4, KPNA2, LIN7C, PDCD2L, HMGA2, SLC6A9, TPX2, RPA3, CMIP, MRPL23, UHRF2, NEXN, CRIPT, TPI1, HMGN3, ADM2, BAG1, ITGA4, CNPY2, TXNL4B, EPS8, GCLM, ESM1, CELF2, AHNAK, NOP56, RNF213, COA7, SERPINB10, RNF19B, PCYOX1, LIMK2, KLHL8, DGKH, VEPH1, C11orf24, HAGHL, GSTP1, HDDC2, TGFB2, MICA, STAB1, ESRRA, ST6GAL1, RESF1, TUBG2, ICAM2, RIPK1, HSPA1A, FBXO17, TUBA1B, ZNF503, YAP1, HSBP1L1, HELZ2, PCMTD2, PDS5A, CNOT6L, UHMK1, MDK, HMGA1, TTLL12, CHID1, RASSF3, DDR2, BNC1, ARHGAP1, CBX4, RP9, CHSY1, CDR2L, KDR, CACNA2D1, NPTN, CTIF, PIGK, MINDY4, PSMD2, ICAM1, GTF3C1, TCF12, ARHGAP29, ACBD3, ANAPC15, ADAR, RIGI, AGO3, IFIT5, GPX1, PLPP1, EXOC6, ISG20, CEBPG, HDAC9, GPRIN1, FBXO10, POMP, ARHGDIA, LYSET, HLA-A, NME1-NME2, ANLN, PLOD2, KMT2A, GALNT2, GMPPA, MRPS34, OGFR, PCBP4, RELL1, TUBE1, NPTX1, CNN2, TRIM47, STK17B, CORO7-PAM16, RCBTB2, ZBTB25, DNAAF2, TOM1L2, HELLS, TACC3, ITPKB, IFITM3, EDEM1, COL8A1, SPARC, MDM2, LITAF, HHIP, RRM1, CMTM7, TUBGCP6, CENPW, ZNF419, TEX30, GLT8D1, VSIR, MMP16, LEO1, RNASEH2A, CTPS1, S1PR2, MORF4L2, ICA1, TMEM214, ICAM3, HSP90B1, CXCL2, SEC23A, TUBB2A, DYRK2, PGM1, PBX3, DNAJB11, TRIM69, ZNF121, NEK3, SLC25A28, ARL4A, RGL1, CSRNP2, PDZD11, YOD1, PDLIM2, CD63, ECI1, TINF2, PATL1, SRSF3, ARHGEF15, POPDC1, DGUOK, USP25, PRKCH, CD47, IDH1, CORO7, ATP6V1B2, TGFBRAP1, FGF5, PDCD11, NACAD, CDKN1A, EXT1, MYCT1, EXOSC6, POLR1E, NDST1, COPB2, SVIP, SLC35B4, CD44, TANK, MT2A, LAMC2, ZNF316, IFI16, CPEB4, INTS12, RASSF8, TCP11L2, DENND4B, TTPAL, RBM14, PPP2R1A, KCNG1, ANKRD11, TANC1, EIF2B3, BACE2, CAMSAP1, ADGRL4, ATP6V0A2, VPS45, SH3KBP1, UBE2C, MPDU1, MKNK2, PPP3CB, RHBDD3, RIN1, FYTTD1, CALR, LRSAM1, ALDOA, NUSAP1, JUNB, PLCG1, MCM6, TANC2, EMC10, KIAA2013, CDYL2, THBD, PTPN11, ANXA5, S1PR3, RGMB, RASIP1, CRADD, SLC12A7, MYD88, DVL1, N4BP1, JUP, LTA4H, YIPF2, S1PR1, ECT2, ANKRD27, TUSC2, PLEKHF1, H1-4, CRYL1, GINS1, ZNF267, RCN3, NFKBIE, CIPC, TCEAL3, EFNA1, MAP3K20, POLR3C, RAB33B, SLC40A1, LSG1, CCNL1, APLN, DDIT4, TUBB2B, KRT7, MSX1, ZNF438, GNS, FAM167A, TMEM62, ADAM15, PDGFC, GDF15, PELO, RMC1, HDGF, DUS4L, ISG15, NCAPG2, PSAP, SEPTIN10, SSR1, PTGS2, CUZD1, TGFBI, ABHD17A, GFOD2, SIX1, NFIX, RAD9A, CCDC174, MRPL17, CCDC34, DAGLB, PGRMC2, TRIM16, SH3BGRL2, SYAP1, ID1, ERRFI1, H2BC11, MARVELD1, SFI1, METTL21A, TRIM5, GMFB, VPS9D1, SIAE, F11R, ITGA3, PARP4, ZNF347, ERGIC2, SP100, ARMC10, UQCC3, CDC42EP5, FNIP1, SMAP2, LPCAT4, HOXB7, SEMA4B, PRR7, LMAN2, TMEM165, ZNF746, SFT2D1, AARSD1, SAP130, MYL9, HDAC8, NOTCH1, REST, MED25, FPGS, LBH, KLF10, MOSPD2, RECQL4, TJP2, ANKRD13C, ALAS1, NFE2L2, PSMD11, ATP1B1, SAT1, DTD2, RHBDF2, PPIB, ASB1, TMED3, CD68, PSMC3, RRM2, PLA2G4C, SUOX, CAVIN2, CLSPN, IRF2BP1, TMC6, HSPA9, WASHC2A, H4C8, MCUB, CENPA, BTG2, OSBPL10, MT1E, GOLT1B, FLT1, IFI27, ABCC2, ARHGAP39, ZNF28, TMEM47, TTC39B, PPME1, RAC3, POSTN, BEX1, NEK7, H1-3, SSBP2, MAPKAP1, SMG1, GLA, PLK3, SH3BP2, TBKBP1, EWSR1, CBR3, SHE, C12orf57, CCN2, TPP1, ADM, LZIC, SMPD1, SKIC8, MAP4K4, MON2, SLC35G2, CBX5, TUBB3, CLEC11A, PJA2, MLLT3, H3C4, LAMA5, BUB1, USP3, NXN, ARL5B, NF2, ACTN4, ERCC6, ZNF317, COL4A2, SETD9, DKK3, NXF1, MCRIP1, ME3, HDAC5, ZNF185, CNKSR3, PRPS1, SERINC1, H2BC5, C12orf75, FAM219A, AFTPH, MAP2K1, APOBEC3G, LAPTM5, AP5Z1, SCD5, ANKMY1, ME1, PLPPR2, NAV2, MASTL, CXCL1, PFN2, RAB29, GPATCH11, CBARP, PTPRK, NMT2, ZNF181, DCP2, GCLC, CEBPD, ACAT2, TNFRSF1B, EIF1B, STT3A, STC1, MEX3C, SERPINB8, TMEM170A, SNX14, CYB5R1, FHL3, MCEE, CARD8, H2BC13, DNAJC10, MGLL, SARNP, ZNF24, PKIB, PSME1, ST7, DIXDC1, FLNB, ITGB5, TRIB3, CHPF2, TMEM158, PRIM2, RAD51, CAP2, RNF146, TPM2, TRIM25, TNFRSF6B, MICOS10, EPHA2, CHD1L, ISCU, CMTR1, IFI44, RNF138, ZNF768, TNFSF10, CSRNP1, EMP3, NCEH1, AK4, MITD1, ARSJ, ADIRF, FBXL15, MT1X, NRCAM, PRDM4, SEPTIN7, SIL1, CCDC122, GCAT, FOXP1, COG6, ZBTB1, CDH13, RFX7, MAFF, KRI1, NME1, FBXO6, ZNF469, PML, FAM241A, CALM2, NPIPB5, ELK3, FOXD1, SKAP2, TMEM175, ASPH, PCBD2, NME4, NES, ENTPD7, BAZ1A, HMGCL, CD274, TMED8, AK2, RNF38, PGRMC1, STAT2, SMC6, DYSF, EDEM2, CDK2AP1, MIF, CD40, GEMIN8, INPP5K, LRIG3, SEC13, NUP42, SLFN5, IFI6, APP, FSTL1, GIGYF1, MEX3A, ALG14, SLC25A13, CAPN15, FUOM, BPNT1, TGFBR1, ENDOG, MKNK1, LAMC1, DRAM1, BLOC1S4, CEP68, ZNF333, ARL14EP, FLOT1, COG7, PTGR3, PUS7L, SPATA20, RFFL, ARAP3, UGDH, PRDX4, RFC5, TIPE3, NINJ1, ZNF846, BID, TGFBR2, C1orf35, MLKL, KTN1, RFC4, TNFRSF10B, BMI1, LMO4, CDK11B, IAH1, AKTIP, DMD, GLCE, CREBRF, SERTAD2, GRAPL, SLC26A11, RBX1, SLK, MXD1, CPEB2, CCND1, RNF26, PARK7, CASP1, ZFYVE28, TCEA1, PPP1R3B, SIK1, ACTA2, UVRAG, PARP6, CCDC112, PGF, NFKBIA, FGD4, TUBB4B, SLC25A33, TP53INP1, SDSL, FST, GIMAP6, ZBTB10, ERO1A, NFE2L3, MXRA7, ITGA2, SCLY, ZNF37A, PEG10, ZFP36L2, FADS2, NLRC5, ZNF48, INHBA, MARCKSL1, FBXO5, USP21, PYGB, CYGB, NRIP3, SERINC3, NOD1, OSGIN2, PTPRS, ALKBH6, EXT2, COX8A, NR1D1, ATOH8, GOPC, SYNE2, SMG7, H2AC21, HCLS1, KIF13B, SIPA1L2, ARHGAP22, ZXDC, CSF2RB, CENPO, IP6K1, FARP1, ADAMTSL1, NMI, NIBAN1, IK, HABP4, ME2, LPIN2, NFAT5, LIFR, CAPN10, DENND1A, KIF13A, FOXRED2, HMOX1, CAPZB, ABHD5, PNMA2, TSPAN31, PPARD, KNSTRN, ATPAF2, ANKIB1, DBNDD1, PREX2, CLIP3, BBC3, CARD6, POLR2F, EHD4, EMCN, TYW5, CPOX, ALDH1A1, JMJD8, NRDC, CDC20, NGLY1, KCTD9, NCAPG, RIMOC1, TCN2, PFDN1, WTAP, RHBDD2, ZNF468, XRCC4, MICU1, ZNF614, DDAH1, CREM, COL6A1, SLC35F2, SNX18, MSL3, SPESP1, ERN1, CYB561, GOLM2, GBP1, PHF13, TAB2, ZNF677, H2BC12, B3GALNT1, PKN1, SIGMAR1, MANF, EIF5, ITGA6, SOX12, NHSL1, CFAP97, PDLIM4, SELENOM, TRIP10, CERCAM, POP5, H1-10, HEY2, STOML1, VPS8, VAMP5, ZBTB43, PLEKHO2, KIFC2, ADARB1, TRAPPC5, NOP14, PKMYT1, TBL3, FADS3, CLDN11, FTL, RNPEPL1, LDHA, BCAM, AXIN1, PMAIP1, LPIN1, FAM114A1, MPRIP, PDIA3, UBE2T, OSTC, TXNRD2, CALM3, HES2, GYPC, CCDC127, TERF2IP, TOGARAM1, LYRM7, CDKN2B, PNP, AJUBA, PKIA, PTX3, RBM14-RBM4, PIK3R2, PSMC3IP, AKAP17A, WDR81, STC2, ZNF623, PLIN2, TMEM255B, FAM89A, RBM43, ROBO4, INSIG1, PIGS, ANKRD1, SRA1, CGAS, PLAUR, QSOX1, DSP, IRF1, SEC61B, CPT1A, GLIPR1, EGFR, CCNG2, CDV3, ELK4, HERC3, TPGS2, ZC3HAV1, UBR3, NID1, FLYWCH1, RHOQ, ATF6, HLA-B, SUCLA2, SLC35F5, CASP4, PHETA1, SMURF2, NAMPT, SURF4, NDUFC2, NR1D2, ZDBF2, NXT1, SLC9A1, INAFM2, AGRN, TRIM14, MDH1, TSR2, SLC39A6, RNF149, PCBD1, CEBPB, ANKRD37, EVI5, CNDP2, PGBD1, CDH5, KLF3, SERPINB1, SLC25A37, TUT1, SLC35E1, HES4, PLTP, GFPT2, HOXB3, COX16, GTF3C4, ABCG1, ZNF555, STAG2, LURAP1L, EML1, ATP6V0A1, C1orf115, CCNJ, YPEL5, HNRNPA1, ARHGEF28, TRIM36, RWDD2A, TNS2, ZC3H7B, SAMD9, ARL3, AP1AR, SMARCD2, TASOR2, DCBLD1, L3HYPDH, TMEM192, NLRP1, C1D, MTA1, NRP2, ADPRS, FAM76A, H2AC7, TRMT5, COL13A1, ANXA3, CD276, ZNF75A, TSPAN5, TICAM2, A1BG, TP53, TRIM11, CAVIN1, SMAGP, ATG9A, APOL2, P3H1, WBP1, P4HB, MMP2, UPP1, MTERF3, KLF2, ERAP1, B4GALT4, ZNF697, PLD2, AMOTL2, MRPL14, ATP1B3, FKBP1B, MPZL1, TYMP, PIK3C3, RRP1B, FBRS, ANKHD1-EIF4EBP3, SMCHD1, DNPEP, TIMM10B, ARHGAP21, HSPA5, LMNA, SQLE, AIFM1, LIPG, PLA2G12A, MEDAG, IDH3G, FES, SLC11A2, SLC43A3, BCAR1, AFF1, FKBP9, SH3BP5, CLU, SMAD1, COL5A2, SMIM3, HEG1, AGTRAP, CPQ, NOVA2, RBCK1, KIF11, METRN, SSR3, HS1BP3, REEP5, GADD45A, CRY1, KLHL2, NUDT1, CDK5, PLSCR4, NFKB2, PISD, NDEL1, TEP1, PCLAF, PPP1R11, BTN2A2, SRSF7, IPMK, RFXANK, SYNC, TRIP13, YTHDF1, TRAM2, GALNT10, MDFI, SLC36A1, SPRED1, NRIP1, AIRIM, FNIP2, TMED7, AMMECR1, WDR90, GAS6, SHANK3, NDUFB3, PELI1, TK1, JARID2, SACK1G, RALA, IL1B, LAYN, PVR, KIF22, PRR14, DCLRE1B, XPC, KIFC3, FAM76B, IGFBP7, H1-2, CCN1, CAPN5, LPP, NDUFC2-KCTD14, XRN1, ATXN2L, RTL8C, MRPS28, PLEKHG5, MYLIP, RARG, NEMP1, SLC17A9, SLIT2, TMED9, CRTAP, CASP3, MRPL27, GPR180, HADH, SEC24D, HNRNPM, MET, FAM168A, PARVB, BGN, ZNF133, WWTR1, SLC35B3, CCDC32, MYCBP, CREB3L2, PDLIM5, HIVEP1, LRBA, RNASEK, FUS, RND1, FOCAD, DDX6, ZWILCH, NQO1, MT1F, ATP13A3, IRF2, YES1, FN3K, SLC39A10, CMSS1, ATF3, PEX2, CYBRD1, NUP155, FBXW7, MREG, FZD4, PHLDA1, SLC41A2, DLGAP5, NAB1, AFAP1L1, DBN1, JAK2, BORCS7, STAT1, RECK, AKT2, ZNF800, TNFRSF10D, HECW2, CTXN1, TRIM22, ITGB1, MMP1, ZNF581, ASAH2B, EPB41, NDUFA10, NIPAL3, B3GNT2, FBXO3, PRSS12, TFDP2, KLHL24, CNRIP1, ZNFX1, RCBTB1, PDE8A, WHAMM, TRIM21, TGIF1, PLK2, SLC12A2, RPUSD1, PDRG1, INPP5E, APOBEC3F, YAE1, ATP6AP2, MFSD1, CYSTM1, LRP11, BEX4, MFGE8, ZNF775, KCTD11, SPHK2, BAZ2A, P4HA3, ELF4, VRK2, NFATC4, WDFY1, HILPDA, FBN2, IRF7, CD55, F2R, NKX3-1, PTGFRN, BCL3, UBE4B, IGF2R, NUPR1, ATAD2, ZDHHC14, TNFAIP2, NUDT16L1, SFSWAP, TMEM216, PNPT1, NUDT19, WASF1, HIPK2, RBPJ, TIPE1, RAB3D, MED6, VPS37C, ATP2B1, ZNF71, AEBP1, HS6ST1, IFI27L2, SDCBP, CYYR1, KCTD21, AIMP2, JAK1, ST7L, RPL37, SKP2, ATP10A, RAB43, ACADSB, COL1A1, NID2, ANGPTL4, PCDH10, HNRNPD, UACA, TRIM35, FBN1, DAP, GRN, GLI3, GAA, ADAM17, ZFP41, TNFAIP3, FAM135A, NDN, ILKAP, UNC93B1, ARHGAP11A, TAMALIN, SHTN1, PRMT2IP, PRKDC, RPL22L1, ATP8B2, IGFBP3, KIAA1671, DGLUCY, PDE4DIP, SP4, TOP2A, ERI3, CYTH3, ZFAND2A, PHACTR4, DDX60L, CDC42EP3, KCTD10, SIN3A, CLK1, TCF4, FEN1, ARFGAP2, PSME2, MANSC1, CHST3, CLCF1, POFUT4, SOX13, ZNF655, MAST4, YEATS2, SLC48A1, PLEKHA4, PLEKHA2, ETS2, CLUH, RNASET2, KLF11, KLF6, MYEF2, GAREM2, OXSR1, TRIM56, ENTPD6, KLHL7, U2AF1, PRKX, IGF1R, INPP5A, NAA16, MAGED4, KDSR, ZNF790, ERAP2, STEAP1, PLK1, H2AC6, KLF12, CENPU, ZFYVE26, ZNF521, MMRN1, B3GNT5, CTNS, NCK1, SOCS2, PRSS3, ALAD, GSDME, FLOT2, PCMTD1, LIAS, ABHD14A, EGFL7, TAP2, S100P, TMEM263, ZFP36L1, ITPR3, FOXN2, SERPINB2, WARS1, AP1S3, H2AX, RGS12, DENND3, RALGAPA2, GSTA4, SAR1A, INF2, ZBTB2, LRRC75B, A4GALT, RPP40, NCAPD2, ELOVL6, ZFYVE16, PTPRG, TMEM160, TAL1, PPP1R15A, CAD, TTC7A, SPCS2, PLAGL2, ZDHHC7, RNF121, MGST2, SH3RF3, CD93, CCNB1, SMYD2, KDM7A, METTL4, DNAJB4, RAB34, SCARF1, CLCN7, SLC2A6, SKP1, OSBPL3, CASP7, CHAC1, PLEKHG4, MXI1, GRINA, CDC42EP1, CDK10, JOSD1, ZNF518B, CCDC28A, VPS13C, ZNF22, POFUT2, RASSF1, DPCD, STAG1, DEPDC1, ADAMTS6, OCIAD2, UBB, RUVBL2, PRXL2A, DDX41, MZT2B, INPP5F, CST3, GNA13, UGP2, SMAD7, ADAM19, PCGF5, SNCA, RNF8, MCL1, MLEC, HLA-C, YIPF4, LY6K, APOLD1, NUCKS1, NADK2, SDF2L1, NDFIP2, KCMF1
